Source: Rummagene, which extracts columns of genes from supplementary tables. Genes are given as human symbols even where the study used another organism, and not in the table's order.

Genes (11): DPYD, CYP2C19, CYP2D6, UGT1A1, CYP4F2, SLCO1B1, CYP2C9, VKORC1, NUDT15, G6PD, TPMT
Column: v1.xml-Table_5-Gene_Test

Paper: PMC9799247
